Paper: PMC5935908
Source: Rummagene, which extracts columns of genes from supplementary tables. Genes are given as human symbols even where the study used another organism, and not in the table's order.

Column: 12885_2018_4446_MOESM1_ESM.docx-2-DEG-_Upregulated
Caption: Cells were lysed in **1**  Table S1. List of primary antibodies used. Table S2. List of RT-qPCR primer sequences. Table S3. List of significant upregulated DEGs. Table S4. List of significant downregulated DEGs. Table S5. List of shortlisted DEGs for confirmation by RT-qPCR. (DOCX 27 kb)
Genes (21): BASP1, CA8, CLCA2, COL12A1, CPVL, CTNND2, CTTNBP2, GAS2L3, GPC6, LRRK2, NRK, NRP1, PCSK9, PLS3, SCGN, SOCS2, SOX6, TARP, TGIF2-RAB5IF, TNC, TUBA1A

Column: 12885_2018_4446_MOESM1_ESM.docx-3-DEG-_Downregulated
Genes (58): ABCC6, ACE, ADGRA2, ANK1, ANKRD29, APOD, ARHGEF25, ASIC4, ATF3, B3GAT1, C2CD4B, CIMAP1B, CSTA, CTSF, CYP2B6, DCST2, DDIT3, DQX1, FIBIN, HSPA6, IFITM10, IL20RA, KCNF1, KCNU1, KLHDC7B, KLK8, KRT6B, LCN12, LCN2, LRRC32, MCHR1, METTL27, MOV10L1, MYH15, MYO15A, P2RX6, PANX2, PATL2, PDZK1IP1, PLB1, RIMBP3, SAMD14, SCNN1B, SERPINA3, SERPINA6, SLC13A3, SLC43A1, SRRM3, STON1-GTF2A1L, STRC, TEX19, TFCP2L1, TMEM61, TMEM92, TNF, TNXB, TTYH1, WNT5B

Column: 12885_2018_4446_MOESM1_ESM.docx-4-Selected_Upregulated_Genes
Genes (11): CTNND2, CTTNBP2, GAS2L3, GPC6, LRRK2, PLS3, SOCS2, SOX6, TARP, TGIF2-RAB5IF, TNC

Column: 12885_2018_4446_MOESM1_ESM.docx-4-Selected_Downregulated_Genes
Genes (11): ACE, APOD, ATF3, DDIT3, HSPA1A, MOV10L1, P2RX6, RIMBP3, SOX2, TFCP2L1, TNF
